Paper: PMC8405647
Source: Rummagene, which extracts columns of genes from supplementary tables. Genes are given as human symbols even where the study used another organism, and not in the table's order.

Column: 41416_2021_1306_MOESM1_ESM.docx-1-Gene
Caption: GAPDH for normalisation. The primers sequences used for qRT-PCR were listed in Supplementary Table **1**  Supplementary Materials
Genes (69): ACKR3 ADCY8 ADRA1A ALKAL2 ANKAR APOLD1 ATF3 B3GAT1 BARHL2 BSND C1QTNF9 CACNA1E CACNA2D3 CBX8 CDH11 CELF4 EBF2 EPB41L3 EPHA6 FBRSL1 FOXC2 FOXP2 GAREM2 HAPLN1 HEY2 ICOSLG IGF2BP1 IL13 INHBB INSYN1 KCNC1 KCNH3 KCNK12 KREMEN1 LRRC4 MCOLN2 MEGF8 MOGAT3 NALF1 NICOL1 NPAS1 NPTX1 NR3C2 NRP1 PAQR4 PLEKHD1 POU3F2 POU6F2 PRDM8 RASD2 RTN4RL2 SALL1 SAP130 SDK2 SIM1 SLC24A2 SLC2A5 SLC6A5 SNAPC4 SOX11 STX16 TBKBP1 TBX4 TIGD2 TMEM92 TRIM8 VENTX XKR4 ZNF141
